Source: Rummagene, which extracts columns of genes from supplementary tables. Genes are given as human symbols even where the study used another organism, and not in the table's order.

Genes (128): HOXA11, TWIST1, GALNS, HOXA13, MYCN, COL10A1, GDF5, PEX7, MSX2, TBX4, MAN2C1, GNAS, ROR2, TBX5, FGFR1, CTSA, COL1A1, FLNB, CCN6, ADAMTS10, GNPTAB, CHST3, ARSB, GUSB, CRTAP, TRAPPC2, PTH1R, SHOX, IDUA, ESCO2, BMPR1B, TCIRG1, ANTXR2, TCOF1, ALX4, WNT3, FLNA, TBX3, SOST, DHCR24, LMX1B, IHH, CTSK, PLOD2, NSDHL, LRP5, MESP2, ANO5, LMBR1, ARSL, LBR, AGPS, FGFR3, EXT1, SBDS, NEU1, SHH, LFNG, TBCE, ANKH, SH3BP2, GJA1, SALL1, LEMD3, SUMF1, PHEX, POR, SALL4, COL9A3, RECQL4, RUNX2, FGFR2, MATN3, CDH3, COMP, FUCA1, DLX3, MGP, SOX9, AGA, EIF2AK3, MNX1, EXT2, SLC34A3, EBP, PAPSS2, CUL7, EVC2, COL2A1, NOG, SLC17A5, COL1A2, MAN2B1, IDS, EVC, GNS, FBLN1, NLRP3, COL9A2, COL11A2, NPR2, ACVR1, LIFR, EFNB1, MMP2, CA1, FBN1, DYM, TNFRSF11B, TRPS1, CLCN7, FGF23, SLC26A2, MMP13, NAGLU, COL9A1, CREBBP, ALPL, SMARCAL1, LMNA, ZMPSTE24, CASR, GLI3, TNFRSF11A, COL11A1, FGF10, NIPBL, HOXD13
Column: pone.0005393.s005.xls-Sheet1-Gene_Symbol
Caption: skeletal deficiencies that are differentially expressed during fracture healing. These data are summarized in **Table S4**  Expression Characteristics of Known Genes Associated With Skeletal Disorders During Fracture Healing [37]. The list of skeletal disorders as summarized in Superti-Furga and Unger, 2007, was compared to those expressed genes seen in fracture healing. The observed list is arranged based on the classification scheme presented by Superti-Furga and Unger, 2007. The listing of the data was sorted based on association with: temporal cluster; Cluster group (Up, down or variable); Specific developmental ontologies (neurogenesis N, vasculogenesis V or skeletogenesis S; a simplified pathological classification: Brachydactylies BD; CF cranial facial; Dysostosis DP; epiphyseal or epiphyseal dysplasias EM; Generalized or multi-tissue dysplasias GDP; limb length differences LL; mineralization defects M; Polydactyly or Syndactyly; PS, synostoses SYN; or Vertebra or rib VR.(0.13 MB XLS)  Click here for additional data file

Paper: PMC2673045
